Paper: PMC12828542
Gene lists read by software from the paper's tables and supplementary files (Rummagene). Names were converted to human gene symbols, whatever the organism studied; row order is not kept.

Column: mmc1.xlsx-Suppl_Table_9-Upstream_regulator
Genes (63): ACVR1C ADIPOQ BCL6 BMAL1 BSCL2 CAVIN1 CCDC3 CIDEC CLPP CTNNB1 DELE1 DNM1L DPP4 EBF1 EGLN2 EGLN3 EPAS1 EXT1 FGF10 FGF21 FGFR4 FLCN HK2 HSF1 IGBP1 IGF1R IL11 IL13 IL4 IL4R IRS1 LAMA4 LPIN1 LRRK2 MED1 MED20 MGLL MLXIPL NPR3 P2RY6 PAGR1 PHLPP2 PIK3C3 PLIN1 PNPLA2 PPARG PPARGC1A SGCB SGCD SHOX2 SMAD3 SOST SOX8 SREBF1 ST13 SURF1 TAFAZZIN THRB TLE3 TRIB1 VDR VEGFB ZBTB7B
